Paper: PMC8201776
Source: Rummagene, which extracts columns of genes from supplementary tables. Genes are given as human symbols even where the study used another organism, and not in the table's order.

Column: Table_1.xlsx-Downreg_C3EOH_VS_PVEOH-Gene_Symbol
Caption: 94 sequences changed their expression in RKO sh-p32 with respect to RKO sh-control ( **Supplementary Table 1**)  Click here for additional data file
Genes (31): ADAMTS16 AOX1 BANF1 C1QBP C1QL3 CPNE4 CYP11B1 DHRS3 ECHDC3 EPOR FBXO8 FOXD1 FZD2 H1-7 HAS2 HCLS1 HTR6 IL18 IQCJ MB MC5R MSR1 NAT2 OPCML OR2H2 OR6Q1 PAQR5 RHOU SLC52A3 ZNF433 ZXDA

Column: Table_1.xlsx-Upreg_C3EOH_vs_PVEOH_FC_1_5-Gene_Symbol
Caption: 94 sequences changed their expression in RKO sh-p32 with respect to RKO sh-control ( **Supplementary Table 1**)  Click here for additional data file
Genes (32): AFF3 ARHGAP24 CKMT1A CPXCR1 DNAJC12 ELAPOR2 FCGR1A FCGR3A GLDC GNG5 GPR75 GRAMD1B HOOK1 LAIR2 LMNTD1 LXN MECOM NAALADL2 NMU OR5P2 PDCD4 PLAU RASSF8 SDCCAG8 SLCO1B3 TAOK3 TEX9 TMEM229B TNC TNFSF15 TTN ZBTB9
